Source: Rummagene, which extracts columns of genes from supplementary tables. Genes are given as human symbols even where the study used another organism, and not in the table's order.

Genes (20): ATM BARD1 BRCA1 BRCA2 BRIP1 CDH1 CHEK2 FANCC FANCM NBN NF1 PALB2 PTEN RAD50 RAD51C RAD51D SDHB STK11 TP53 XRCC2
Column: 41523_2021_315_MOESM2_ESM.xlsx-2_Candidate_Genes_list-Breast_Cancer_Susceptiblity_Genes
Caption: Dataset 1

Genes (146): ABCB11 ALK APC ATR AXIN2 BAP1 BLM BMPR1A BRAF BUB1B CBL CCND1 CDC73 CDK4 CDKN1B CDKN1C CDKN2A CEBPA COL7A1 CTR9 CYLD DDB2 DICER1 DIS3L2 DKC1 DOCK8 DROSHA EGFR ELANE EPCAM ERCC1 ERCC2 ERCC3 ERCC4 ERCC5 ETV6 EXT1 EXT2 FAH FANCA FANCD2 FANCE FANCF FANCG FANCI FANCL FAS FH FLCN GATA2 GBA1 GJB2 GPC3 HFE HMBS HNF1A HRAS ITK JMJD1C KIF1B KIT KRAS LMO1 LZTR1 MAP2K1 MAP2K2 MAX MEN1 MET MITF MLH1 MLLT1 MPL MSH2 MSH6 MTAP MUTYH MYCN NF2 NHP2 NOP10 NRAS NTHL1 PALLD PAX5 PDGFRA PHOX2B PMS1 PMS2 POLD1 POLE POLH POT1 PRDM9 PRF1 PRKAR1A PRSS1 PTCH1 PTCH2 PTPN11 RAF1 RB1 RECQL RECQL4 RET RHBDF2 RNF43 RUNX1 SBDS SDHA SDHAF2 SDHC SDHD SERPINA1 SETBP1 SH2B3 SH2D1A SHOC2 SIX1 SIX2 SLC25A13 SMAD4 SMARCA4 SMARCB1 SMARCE1 SOS1 SPRTN SRY STAT3 SUFU TERT TGFBR1 TMEM127 TNFRSF6B TRIM37 TSC1 TSC2 TSHR UROD VHL WAS WRN WT1 XPA XPC XPO5
Column: 41523_2021_315_MOESM2_ESM.xlsx-2_Candidate_Genes_list-Cancer_Susceptibility_Genes
Caption: Dataset 1

Genes (102): ALKBH2 ALKBH3 APEX1 APEX2 APTX ATRIP CCNH CDK7 CDKN1A CHEK1 COPS5 DCLRE1A DCLRE1B DCLRE1C DDB1 EME1 EME2 ERCC6 ERCC8 EXO1 FAAP24 FANCB FEN1 GPS1 GTF2H2 GTF2H3 GTF2H4 GTF2H5 HUS1 LIG1 LIG3 LIG4 MBD4 MDC1 MGMT MLH3 MMS19 MPG MRE11 MSH3 MSH4 MSH5 NAT1 NEIL1 NEIL2 NEIL3 OGG1 PARP1 PARP2 PCNA POLDIP2 POLDIP3 POLE2 POLE3 POLE4 POLI POLK POLL POLM POLN POLR2E POLR2F POLR2H POLR2K POLR2L PRKDC RAB3GAP2 RAD1 RAD17 RAD18 RAD23A RAD23B RAD51 RAD52 RAD54B RAD54L RAD9A RBBP8 RECQL5 REV1 REV3L RFC1 RFC2 RFC3 RFC4 RFC5 RPA1 RPA2 RPA3 RRM2B SMUG1 TDG TDP1 TOPBP1 TREX1 TREX2 UNG XRCC1 XRCC3 XRCC4 XRCC5 XRCC6
Column: 41523_2021_315_MOESM2_ESM.xlsx-2_Candidate_Genes_list-DNA_Repair_Genes
Caption: Dataset 1

Genes (591): ABCA12 ABCE1 ABCF1 ABRAXAS1 ACOT7 ACTA2 ACTG1 ACTR3 ADCY8 ADSL ADSS2 AGK AGPS AKAP8 ALDH2 ANAPC1 ANAPC4 ANAPC5 AP3M1 AP3M2 API5 APMAP APPL1 ARG1 ARL3 ASB6 ASB7 ASF1B ASH2L ASPM ATAD2 ATAD3B ATAD5 ATF2 ATIC ATRX ATXN2 AURKA AURKB BABAM2 BAZ1A BAZ1B BIRC5 BLNK BRCC3 BRD2 BRDT BRWD1 BTAF1 BUB1 BUB3 C1orf52 C5orf34 C8orf34 CABIN1 CACNB3 CANX CAPRIN1 CBX2 CBX3 CC2D1A CC2D1B CCNA2 CCNB1 CCNE1 CCT2 CCT5 CD163 CDC20 CDC23 CDC25A CDC27 CDC40 CDC45 CDC5L CDC6 CDC7 CDCA5 CDK1 CDK11A CDK2 CDSN CENPE CENPF CFDP1 CHAF1A CHAF1B CHCHD3 CHD1 CHD1L CHD2 CHD3 CHD4 CHD6 CHD7 CHD8 CHERP CHTF18 CIT CLSPN CMAS CMYA5 CNP CNPY2 COIL COPA COPB2 CPD CREB1 CREBBP CRYZ CS CSE1L CSK CTNNB1 CUL4A CWC22 DBF4 DBT DDX20 DDX21 DDX24 DDX47 DEK DENR DESI2 DHX8 DHX9 DLAT DMC1 DNA2 DNAH6 DNMT1 DOT1L DRG2 DSCC1 DTL DTYMK DUT E2F1 EBP ECHS1 ECPAS ECT2 EEF1A1 EFTUD2 EHMT1 EHMT2 EIF2D ELP4 ENO2 EP300 EP400 ERCC6L ERCC6L2 ESCO2 ESPL1 EXD2 EZH2 FBH1 FCHO1 FDXR FER FIGN FKBP8 FMNL2 GAR1 GAS2L3 GDI2 GEN1 GFM2 GLRX3 GNAI2 GNAI3 GNG12 GPAT2 GTF2H1 GTF3C1 GTF3C2 H1-0 H2AX H2AZ1 HAT1 HDAC1 HDAC10 HDAC2 HDAC3 HEATR5A HEATR5B HECTD1 HELB HELLS HELQ HERC1 HLTF HMGA1 HMGB2 HMOX2 HNRNPA2B1 HNRNPC HNRNPK HNRNPLL HNRNPM HNRNPU HSP90AB1 HSPA4 HSPB1 HUS1B HUWE1 HYDIN IK IL7R ILF2 ILK IMPDH2 INO80 IPO9 ITGB1 JUP KAT5 KIF11 KIF14 KIF22 KIF23 KIF2C KIF4A KPNA1 KPNA2 KPNB1 KRI1 KRT27 KRT3 LAMA3 LAMB1 LAMC3 LMNA LMNB1 LRP2 MACROH2A1 MAD2L1 MAD2L2 MATR3 MBD1 MCAT MCM10 MCM2 MCM3 MCM4 MCM5 MCM6 MCM7 MCM8 MCM9 MCPH1 MDM2 MDN1 MED6 MFAP1 MINK1 MNAT1 MND1 MOV10 MPC2 MPHOSPH8 MPST MRE11 MRPL16 MTA1 MTHFD1 MTHFD1L MTOR MUS81 MYC MYH10 MYH9 MYO1C MYO3A MYO3B MYSM1 N4BP2L1 NALCN NAXD NBEAL2 NCBP1 NCBP2 NCBP3 NCOR1 NDUFAF2 NFIA NFIB NFKBIE NIP7 NIPBL NME1 NOC3L NOC4L NPAT NSA2 NSD2 NSUN3 NUCLEOLIN NUDCD1 NUMA1 NUP153 NUP188 NUP205 NXT1 NXT2 OARD1 OPHN1 ORC1 ORC5 OTUB1 OXSR1 PAXIP1 PCLAF PDCD11 PDIA6 PDS5A PDS5B PELO PELP1 PGLS PHF5A PIF1 PLAA PLK1 PML PNKP POLA1 POLA2 POLB POLD2 POLG POLQ POLR1A POLR2B POLR2G POLR2I PPIE PPIF PPP1R12A PPP1R8 PPP2R2A PPP4C PQBP1 PRC1 PRDX1 PRIM1 PRPF6 PRPF8 PSIP1 PSMA1 PSMA2 PSMA5 PSMA7 PSMB5 PSMC3IP PSMC4 PSMD12 PSMD14 PSMD3 PSMD4 PSMD7 PTBP3 PTDSS1 PTPN9 PUS7 RAB10 RAB11A RAD21 RAD51AP1 RAD51B RAD54L2 RAD9B RAN RANBP2 RASEF RBBP4 RBBP7 RBM12 RBM25 RBM34 RBM4 RBM5 RBX1 RCC2 RDH11 RETSAT RFWD3 RHOA RIF1 RLF RMI1 RNASEH2A RNF168 RNF2 RNF20 RNF40 RNF8 RPA4 RPF2 RPL13 RPL18A RPL27 RPL35 RPL36A RPL4 RPL5 RPS25 RPS27L RPS3 RPS6 RRM1 RRM2 RRP1 RRP12 RSRC2 RTCA RTEL1 RUVBL1 RUVBL2 SACM1L SAFB2 SART1 SATB2 SCARA5 SEC11A SEC11C SEC61B SEC63 SECISBP2 SERPINB12 SETX SF3A1 SF3A3 SF3B1 SF3B2 SF3B3 SF3B5 SHCBP1 SHPRH SHROOM3 SIRT1 SLC33A1 SLC9D1 SLIRP SLU7 SLX1A SLX1B SLX4 SMARCA1 SMARCA2 SMARCA5 SMARCAD1 SMARCAL1 SMARCC1 SMARCD2 SMC1A SMC2 SMC3 SMC4 SMC5 SMC6 SMG1 SND1 SNIP1 SNRNP200 SNRPA1 SNRPE SNW1 SNX27 SON SP1 SPIDR SPO11 SRCAP SRRM2 SRSF10 SRSF2 SRSF5 SRSF9 SSBP1 STAG2 STIP1 SUCLG2 SUPT5H SUPT6H SUV39H1 SWSAP1 SYNCRIP TAF1 TAF5L TANGO2 TAOK1 TBP TCEA1 TERF1 TERF2 TERF2IP THAP5 TIFAB TIMELESS TIMM44 TIPIN TK1 TKT TMOD2 TMX2 TNC TNPO1 TOP1 TOP2A TOP2B TOP3A TOP3B TOPORS TP53BP1 TPP2 TPR TPX2 TRIM24 TRIM28 TRIP12 TRIP13 TRMT2A TRRAP TSLIG3A TTF2 TTI1 TTK TTN TUBB TXNDC9 TYMS UACA UBA5 UBB UBC UBE2A UBE2B UBE2M UBE2N UBE2S UBE2T UBE2V2 UBE3A UBL4A UBR5 UGDH UGP2 UIMC1 UPF1 USP1 USP14 USP36 USP7 VCP VRK1 VRK2 WBP11 WDHD1 WDR33 WDR48 WDR75 WDR91 WTAP XAB2 XIRP2 XPO1 XPO7 YES1 YIPF5 YWHAE YWHAG YWHAH YWHAZ YY1 ZC3H11A ZDBF2 ZDHHC13 ZDHHC17 ZDHHC21 ZMPSTE24 ZMYM4 ZNF326 ZNF362 ZNF512 ZNF830 ZRANB2 ZRANB3
Column: 41523_2021_315_MOESM2_ESM.xlsx-2_Candidate_Genes_list-Candidate_HR_Genes
Caption: Dataset 1

Genes (13): APC ATM BRCA2 BRDT CABIN1 CHEK2 EIF2D FCHO1 FLCN NCOR1 POLQ RAD51D REV1
Column: 41523_2021_Article_315.nxml--Gene
Caption: that showed LOH in the tumor. We observed LOH of the WT allele for **1**  List of missenses variants retained in the tumor by LOHAPCATMBRCA2BRDTCABIN1CHEK2EIF2DFCHO1FLCNNCOR1POLQRAD51DREV1

Paper: PMC8387362
